Source: Rummagene, which extracts columns of genes from supplementary tables. Genes are given as human symbols even where the study used another organism, and not in the table's order.

Genes (7): EXOSC1 EXOSC10 EXOSC2 MRPL28 EXOSC9 EXOSC6 EXOSC8
Column: jeehp-17-28-dataset2.xlsx-panelist_response-panelist

Paper: PMC7892536
